Paper: PMC2955195
Source: Rummagene, which extracts columns of genes from supplementary tables. Genes are given as human symbols even where the study used another organism, and not in the table's order.

Column: NIHMS225624-supplement-4.xls-NIELSON_GIST_SIG-Nielsen_GIST_Signature
Caption: in all three datasets that included the ETS family transcription factor ETV1 (Fig. 1a, **Supplementary Table 1**)
Genes (150): PFKM, PDE1A, CD81, MAP9, PTPRN2, TUSC3, ITGA10, COL4A5, EPHA4, TNFSF10, BPNT2, ISCU, PYGM, PLAT, INPP5A, PLEKHH2, DNAJC12, ABCC4, APLP1, ORAI1, PTPRD, IGF2, CTSL, MYO6, DYNC1I1, PAM, AMPD3, HOXA5, TMT1A, WWC3, CIT, PLAGL1, C7, DPP10, CHN2, GUCY1A1, KLHL23, PHACTR2, KCNN3, LEFTY2, ABCA3, TMEM204, TTC1, CASP1, NYNRIN, PRR16, SLC4A4, BHMT2, ANKS1A, ETV1, KNDC1, TSPAN5, NUDT4B, SERTAD4, KIT, CMTM4, KAT2B, ABCB1, ANO1, KIAA0513, CEMIP2, WWP2, LIMCH1, CDK20, LGALS3BP, SV2B, BTBD3, SFRP1, PEG3, FRAS1, DHX36, STK17A, CDC42EP2, SNRPN, CLIC2, IQGAP2, PLCB4, CCDC68, PTP4A3, GHR, NEO1, SPTAN1, PDE5A, TENM4, SPRY4, CYP4V2, CA11, RCBTB1, BCHE, DUSP6, EDN3, NBL1, KANK2, SLC29A1, SCRG1, TSC22D4, TNFAIP8, RCAN2, RIC3, SPRY1, RGS7BP, MAP7, NRK, RBPMS, PRKCQ, BEX2, MGAT4A, PIK3CG, CNTNAP2, MGLL, CDKN1C, LMO2, NEK6, RNF141, SIPA1L2, MST1R, MFAP4, HSPA4L, DMTN, CA2, CCDC69, LITAF, CDC26, RGS4, PCDHAC2, N4BP2L1, NPR3, IRAG1, MAPK10, SPARCL1, AFAP1L2, SYNM, CTSO, TOX, LRCH1, TPD52, SLC38A1, PPM1E, PID1, VCAM1, FGL2, APLP2, RNF180, CSTF1, SLC12A2, BMP4, F2RL2, ITM2C, PROM1, PRKAR2B

Column: NIHMS225624-supplement-4.xls-EXPO_GIST_SIG-ExpO_GIST_Signature
Caption: in all three datasets that included the ETS family transcription factor ETV1 (Fig. 1a, **Supplementary Table 1**)
Genes (92): IRAG1, NPFFR2, PLAGL1, APLP1, BARX1, PRR16, CCKBR, LOXL2, FXYD6, BCHE, SV2A, FOXF1, NKX3-2, OBSCN, C7, PDE4C, GHR, TMEM132C, SPRY4, GPR20, ETV1, NPR3, PRKAR2B, IGF2, PDE3A, SCG5, KANK2, KIT, ATP2A3, FGF2, KCNT2, TRO, EPHA4, PLAT, TMEM204, ADGRA2, SYNM, PROM1, LRP1B, FGL2, ISL2, PENK, ABCB1, GDF10, EFCC1, CIT, OSR1, SFRP1, NRK, LY6H, PDE1A, FHL2, SOBP, TCF21, CHN2, DOCK3, CCDC181, PODN, NDN, FREM1, ADGRL3, DEFB124, HIC1, KCNK3, DPP10, F2RL2, LEFTY2, FSTL5, DOK6, DPT, CACNA1H, PRKCQ, CA2, SCRG1, RGS4, SLC4A4, TAFA1, RGS7BP, NBL1, COL4A6, PIK3CG, PTPRD, DPY19L2, PTP4A3, PTPRN2, KCTD12, NAP1L2, ADGRB3, MFAP4, ANO1, SOCS2, FGF14

Column: NIHMS225624-supplement-4.xls-SEGAL_GIST_SIG-Segal_GIST_Signature
Caption: in all three datasets that included the ETS family transcription factor ETV1 (Fig. 1a, **Supplementary Table 1**)
Genes (30): PDE1A, LY6H, PROM1, GFRA1, TAC1, PDE2A, DYNC1I1, CA2, KIT, CEACAM1, TRPC3, GUCY1A1, KCNK3, PRKCQ, ANXA3, CH25H, RBPMS, FOXF1, BHMT, FGL2, NKX3-2, SLC4A4, EPHA3, ETV1, KCNK2, ABCC4, C7, PRKAR2B, IGF2, TCF21
